Paper: PMC9347209
Gene lists read by software from the paper's tables and supplementary files (Rummagene). Names were converted to human gene symbols, whatever the organism studied; row order is not kept.

Column: JOA3-38-491-s001.docx-0-Gene
Caption: Table S1‐S15  Click here for additional data file
Genes (25): DSC2, FLNC, MYBPC3, TMEM43, LMNA, PKP2, TNNI3, MYL3, GLA, SCN5A, MYL2, MYH7, TTN, RYR2, PRKAG2, TNNT2, DSP, ACTC1, KCNQ1, DSG2, CASQ2, GAA, TRDN, KCNH2, TPM1

Column: JOA3-38-491-s001.docx-6-Gene
Caption: Table S1‐S15  Click here for additional data file
Genes (23): SEMA3A, CACNA2D1, KCNE3, CACNB2, KCNE5, ABCC9, CACNA1C, SCN2B, ANK2, PKP2, SCN1B, SCN3B, GPD1L, HCN4, KCNH2, RRAD, SLMAP, KCND3, SCN10A, FGF12, TRPM4, KCNJ8, RANGRF

Column: JOA3-38-491-s001.docx-11-Gene
Caption: Table S1‐S15  Click here for additional data file
Genes (7): CACNA2D1, KCNJ8, KCND3, CACNB2, SCN5A, SCN10A, ABCC9

Column: JOA3-38-491-s001.docx-12-Gene
Caption: Table S1‐S15  Click here for additional data file
Genes (16): MYOM1, CALR3, VCL, RYR2, MYPN, TTN, NEXN, TCAP, KLF10, MYH6, TRIM63, PDLIM3, ANKRD1, MYOZ2, OBSCN, MYLK2

Column: JOA3-38-491-s001.docx-13-Gene
Caption: Table S1‐S15  Click here for additional data file
Genes (28): MYH6, TNNI3K, TCAP, ABCC9, DTNA, NKX2-5, GATAD1, MYBPC3, MYL2, ANKRD1, SGCD, PRDM16, LDB3, PLEKHM2, EYA4, OBSCN, MYPN, CSRP3, PDLIM3, NEBL, LAMA4, ILK, TBX20, PSEN1, PSEN2, DMD, CTF1, DSG2

Column: JOA3-38-491-s001.docx-14-Gene
Caption: Table S1‐S15  Click here for additional data file
Genes (12): CTNNA3, TGFB3, RYR2, MYL2, MYL3, LDB3, TTN, CDH2, ACTC1, TP63, MYH7, MYBPC3
